Paper: PMC10624694
Gene lists read by software from the paper's tables and supplementary files (Rummagene). Names were converted to human gene symbols, whatever the organism studied; row order is not kept.

Column: 41598_2023_45999_MOESM12_ESM.xlsx-Sheet1-Gene
Caption: significantly associated with specific chemotherapeutic drug sensitivities (P < 0.01) (Fig. 8, Supplementary Table **S6**)  Supplementary Table S6
Genes (10): HDAC1, CHD1L, PPP2R5B, RUVBL1, POLR2L, KPNA2, RAD54B, NEIL3, MUTYH, SPP1
